Paper: PMC4508249
Gene lists read by software from the paper's tables and supplementary files (Rummagene). Names were converted to human gene symbols, whatever the organism studied; row order is not kept.

Column: nihms-642757.pdf-2-Unnamed_0
Genes (14): GTF2H5 KIF5B DCTN4 UBE2D3 MAPT SNCA APP ADAM10 PCNA RAD23A UBE3A DYNLL1 TPH2 GADD45A
